Paper: PMC9798587
Gene lists read by software from the paper's tables and supplementary files (Rummagene). Names were converted to human gene symbols, whatever the organism studied; row order is not kept.

Column: 13046_2022_Article_2579.nxml--Markers
Caption: or ii aberrant response of immune components of the microenvironment ultimately leading to lymphomagenesis [**2**]  Clinical trials including agents targeting the immune cells of the TME in B cell lymphomasII/IICTLA-4CD28PI3KLAG3CD5CTLA4SIRPαCD47IIFGFRCD19CD30IL-15STING protein
Genes (5): CD4, CD8A, NCAM1, PDGFRA, PTPRC

Column: 13046_2022_Article_2579.nxml--Phase
Genes (8): CD19, CD28, CD47, CD5, CTLA4, IL15, LAG3, TNFRSF8
